Gene lists read by software from the paper's tables and supplementary files (Rummagene). Names were converted to human gene symbols, whatever the organism studied; row order is not kept.

Genes (166): FSTL5, SGMS1, DNAH5, ZNF799, KCNQ3, RFX8, KCNMB2, QKI, SPRED2, GOLGA8B, GPM6A, ITGBL1, RYR2, SYNJ2BP, ZSCAN5A, LGALS13, ADAMTS9, IL21, NBPF26, RIC3, LRRK1, FAM162A, NAA30, SYT6, ACER1, SERPINB5, TENM2, THSD4, ANKRD35, AKAP6, SFMBT2, USP12, CSMD1, TBX5, PGR, STXBP6, PSAT1, IKBKE, SLC15A5, TOB1, HPSE2, OTOF, RPS6KA2, ODF1, OTOR, SMYD3, STAB2, FBP2, NPHP3, ARL8B, CMIP, KLF3, SPATS1, POTEG, ZBTB40, ACSBG2, CHRNA9, FOXB1, PRRC2B, TXNIP, GPR26, RBMS3, FLI1, FAM149A, NRIP1, PDCD6IP, C4BPA, AIG1, PARD3B, NFILZ, BABAM2, EYA4, ZNF71, BTBD3, ETNK1, DAOA, RPUSD2, TGM2, SPOCK3, NTRK2, PLD5, FGF14, SLC2A3, FHIT, SPMIP7, CPM, PA2G4, GPR139, COX16, CEP120, RUFY1, SLC12A1, LRP1B, TSPAN18, KCNA6, CDK17, RIMS1, DCST1, MPP7, GPC6, KCTD2, MPPED1, SHISA9, KCNJ6, PDPN, KCNK13, IGFBP3, SOX5, OBI1, SFRP1, DLGAP1, SPRY4, PPP1R12A, SDK1, FOXO6, THSD7A, AP5M1, PAMR1, SLC13A5, FSTL4, SNX16, IFNA21, CPZ, MCTP2, TMEFF2, HSPB8, SIRPA, AJAP1, SHISAL2A, EXD2, SNX19, TLR5, TMEM132E, EPHA5, CHN2, CLSTN2, LHFPL3, MICAL2, CCDC141, LMO3, PAWR, PIGG, NELL2, COL21A1, GNAQ, CIDEA, SORBS2, EBF2, DIPK1C, PFDN4, ST8SIA4, GOT2, USP24, LIFR, TRIO, SFRP2, ZAR1L, NME8, PAFAH1B1, PKIB, PEMT, TOGARAM2, ARHGEF28, SDC1, GLCCI1, HJV
Column: pone.0294948.s001.docx-0-Gene_symbol
Caption: functional genes (LOC). In some cases, variants were detected at two or more loci (**S1 Table**)  Candidate list of SNPs related to PTB by genome wide association study (n = 256).(DOCX)  Click here for additional data file

Genes (11): IL21, FHIT, NTRK2, AKAP6, RYR2, LRP1B, GPM6A, LIFR, RPS6KA2, CSMD1, TBX5
Column: pone.0294948.s003.docx-0-Gene_name
Caption: KASP assay, and the cases difficult to design primers were analyzed using Sanger sequencing (**S3 Table**)  The 25 SNPs and their respective probe sequences of the Kompetitive allele-specific polymerase chain reaction (KASP) genotyping platforms.(DOCX)  Click here for additional data file

Paper: PMC10686439
